Paper: PMC8276383
Gene lists read by software from the paper's tables and supplementary files (Rummagene). Names were converted to human gene symbols, whatever the organism studied; row order is not kept.

Column: 40104_2021_Article_591.nxml--Symbol_ID
Caption: 83 were up-regulated, but 28 proteins were down-regulated in the immune stress group (Table **4**)  Protein information of differential abundance identified in the liver of AA broilers challenged with LPSHIBCHIBA57TGM4SPINK2EEF1E1CATHL3IL4I1CHD5KCTD12CATHL2TBC1D10AACMSDRSFRTIMD4GAL2LY86MRPS22UBQLN1STK4MIM1FADDS100A9LYG2ACACPMM2ADHFE1SRSF2LYNGARTOASLTAP2DYNLRB1AvBD7FGGSF3B6PRPF39GLRXPGM2CLIC2MT3ALDOCGCHFRPSMA3HNRNPMPPP1R42SRIGAL1FGBASAH1CYP2D6TAP1LOC107056639MGEA5QDPRRBM39LOC107051327C4FGAGBP4LFBXO6ART7CCBR1D2HGDHLOC107050412GIMAP1PECRFLNBDDTATP6V1E1CHDHDDX24PSMD9NDUFS3AGXT2OATMT1RPL19NPC2SLC27A4GLRX3CYFIP1LOC107051219CD36RAB10ISCUNPM1RPS11UBXN4LOC415662SLC38A4GALEPDIA4EPB41L2NDUFB1GNLYDNPEPGIMAP5RGNACLYGSTA4LFDX1SDC4IFI6RMDN1PSMB7TTC38LGSTT1LSLC25A4MXCYP2C23b
Genes (93): PPP1R42, MT3, SLC27A4, DDT, GALE, PSMD9, ALDOC, RBM39, SLC38A4, FLNB, RPS11, SF3B6, NDUFS3, LYN, ACACA, OGA, CYP2D6, PSMB7, CHD5, ACMSD, RPL19, LGALS1, FGB, AGXT2, CLIC2, GIMAP5, IBA57, GIMAP1, SPINK2, EPB41L2, GBP7, DYNLRB1, ISCU, FDX1, ACLY, OASL, FBXO6, HNRNPM, TAP2, PDIA4, EEF1E1, IL4I1, RMDN1, FGG, NPM1, FADD, CHDH, PSMA3, SLC25A4, TBC1D10A, GLRX, CBR1, DDX24, CD36, TIMD4, GNLY, MRPS22, SDC4, RGN, TGM4, PMM2, D2HGDH, STK4, ADHFE1, PECR, GCHFR, HIBCH, PGM2, OAT, GLRX3, UBXN4, C4A, NPC2, TAP1, CYFIP1, S100A9, PRPF39, RAB10, SRI, LYG2, KCTD12, LY86, UBQLN1, GART, QDPR, SRSF2, ATP6V1E1, MX1, IFI6, DNPEP, ASAH1, FGA, NDUFB1
